Paper: PMC5300904 (part 2 of 2)
Source: Rummagene, which extracts columns of genes from supplementary tables. Genes are given as human symbols even where the study used another organism, and not in the table's order.

Column: mmc6.xlsx-Gene_sets-Unnamed_4
Caption: et al., 2014. Pancreatic islet gene sets used for enrichment analysis are shown in **Table S5**  Table S5. Gene Sets Used for Integrative Analysis, Related to Experimental Procedures
Genes (2323): AACS, AASDH, ABAT, ABCB10, ABCB4, ABCC8, ABCC9, ABCD3, ABHD13, ABHD2, ABHD5, ABLIM1, ABLIM2, ABR, ABRACL, ABTB3, ACAA2, ACAP2, ACAT1, ACER2, ACLY, ACMSD, ACOXL, ACP3, ACSL6, ACTA1, ACTC1, ACTL7B, ACTL8, ACTN1, ACVR1, ACVR1C, ADAMTS18, ADAMTS2, ADAMTS5, ADAT1, ADCY9, ADCYAP1, ADD1, ADGRD1, ADGRF5, ADGRL2, ADGRL3, ADK, ADM, ADORA2A, ADRA2A, ADRB2, ADSL, AFAP1, AFF1, AGBL4, AGK, AGPAT4, AGT, AGTPBP1, AGTR1, AHCYL1, AHCYL2, AHR, AIFM3, AIPL1, AJAP1, AK2, AK3, AK5, AKAP12, AKAP7, AKIRIN2, AKR1C3, AKR1E2, AKT3, ALB, ALCAM, ALDH1A1, ALDH8A1, ALDOB, ALG10B, ALG2, ALK, ALKBH3, ALOX5AP, ALPI, ALPP, AMACR, AMELX, AMN1, ANAPC5, ANGPTL1, ANGPTL2, ANK3, ANKH, ANKRD13A, ANKRD30A, ANKRD31, ANKRD6, ANKS1B, ANO5, ANO7, ANXA10, ANXA2, ANXA4, ANXA9, AP3B1, AP4S1, APBA1, APBB1IP, APBB2, APCDD1L, APIP, APOBEC4, APP, AQP9, ARFGEF1, ARG1, ARHGAP17, ARHGAP18, ARHGAP24, ARHGAP26, ARHGAP42, ARHGEF28, ARHGEF3, ARHGEF37, ARID1B, ARID5A, ARID5B, ARL14, ARL15, ARL4D, ARPP19, ARRDC4, ASAH2, ASAP1, ASB13, ASB15, ASB4, ASCC1, ASCL1, ASF1A, ASIC2, ASPG, ASPH, ASS1, ASXL3, ATF1, ATF7IP, ATG10, ATG7, ATOH7, ATP10B, ATP10D, ATP11A, ATP13A3, ATP1A1, ATP1B1, ATP23, ATP2A3, ATP5PO, ATP6AP2, ATP6V0D1, ATP6V1G1, ATP9A, ATPAF1, ATPAF2, ATPSCKMT, ATRNL1, ATXN1, ATXN7L1, AUTS2, AVPR1B, AZIN1, B3GALNT1, B3GALT1, B3GALT2, B3GALT5, B3GAT2, B4GALT5, BACE1, BACH2, BAHCC1, BANK1, BARX2, BAZ1B, BCAR3, BCDIN3D, BCHE, BCKDHB, BCL11A, BCL2L1, BCL2L10, BCL9, BCLAF1, BCR, BDH1, BEGAIN, BEND3, BEND5, BEND6, BEST3, BFAR, BFSP1, BFSP2, BHLHA15, BHLHA9, BHLHE40, BHLHE41, BICRA, BIRC6, BLNK, BMAL1, BMERB1, BMF, BMP5, BMPER, BMPR1A, BNIP2, BOC, BOD1, BPIFB4, BPIFC, BRAP, BRD4, BRD7, BTAF1, BTBD3, BTD, BTG3, BUB3, BZW1, C11orf71, C12orf42, C12orf75, C12orf76, C14orf132, C14orf39, C1D, C1QL1, C1orf87, C20orf203, C2CD4A, C2CD4B, C2CD5, C4orf33, C4orf51, C5orf15, C5orf24, C5orf46, C6, C7orf25, C8orf58, C9orf57, C9orf72, CA10, CABCOCO1, CABLES1, CABP7, CACNA1A, CACNA1D, CACNA1E, CACNA1H, CACNA2D1, CACNA2D3, CACNB2, CADM1, CALD1, CALML4, CALU, CAMK2D, CAMTA1, CAPN13, CAPN2, CAPN5, CAPRIN1, CAPZB, CARD11, CARD18, CARMIL1, CARTPT, CASD1, CASR, CAST, CASZ1, CAV3, CAVIN3, CBFA2T2, CBFB, CBY3, CC2D1B, CCDC12, CCDC141, CCDC158, CCDC185, CCDC190, CCDC196, CCDC32, CCDC33, CCDC59, CCDC60, CCDC66, CCDC70, CCDC85A, CCDC85C, CCDC88B, CCDC88C, CCDC90B, CCDC93, CCNA1, CCNG1, CCNL1, CCNY, CCR7, CD180, CD2, CD22, CD34, CD44, CD5, CD55, CD72, CD83, CD9, CD93, CDC14A, CDC14B, CDC42EP3, CDC50B, CDCA7L, CDCP1, CDH1, CDH10, CDH17, CDH18, CDH20, CDH22, CDH6, CDK13, CDK14, CDK5R1, CDK5RAP1, CDK5RAP3, CDK6, CDKAL1, CDKL1, CDKN1B, CDON, CDRT15, CDS2, CEBPA, CELF1, CELF4, CELF6, CENPC, CENPN, CENPP, CEP128, CEP162, CEP164, CEP41, CEP44, CEP57, CERKL, CERS6, CFAP20, CFAP20DC, CFAP221, CFAP299, CFAP92, CFDP1, CFL2, CHAC2, CHD6, CHDH, CHGB, CHL1, CHM, CHN1, CHN2, CHODL, CHRM3, CHRNA1, CHRNA9, CHST8, CHST9, CIROZ, CKAP4, CKB, CLCN3, CLEC18B, CLEC3A, CLIP4, CLK3, CLMN, CLSTN2, CLU, CMKLR1, CMPK2, CMTM4, CMTM6, CMTM8, CMTR1, CMTR2, CNBP, CNKSR3, CNMD, CNTF, CNTN1, CNTN4, CNTN5, CNTNAP5, COBLL1, COG1, COG7, COL14A1, COL1A2, COL22A1, COL28A1, COL4A1, COL4A2, COLGALT2, COMMD8, COMMD9, COMT, COMTD1, COPRS, COQ2, COQ8A, CORO1C, COX11, COX7A2L, CPA1, CPA2, CPEB4, CPLANE1, CPLANE2, CPQ, CRACD, CRACDL, CRACR2A, CRADD, CREB1, CREB3L1, CREB3L2, CREB5, CREBL2, CREM, CRMP1, CRYGC, CSDE1, CSMD1, CSNK1A1L, CSNK1G1, CSNK1G3, CSRNP3, CSTPP1, CTBP2, CTNNB1, CTNND2, CUL3, CUX1, CXCR4, CXXC4, CYB561, CYB5A, CYP2J2, CYP2R1, CYRIA, CYS1, CYSLTR2, CYSTM1, CYTH1, CYYR1, DAAM1, DAB1, DACH1, DACT1, DACT2, DAD1, DAP, DAPK1, DBI, DBX1, DCAF11, DCAF4L1, DCAF4L2, DCAF5, DCAKD, DCDC1, DCK, DCN, DCP1B, DCP2, DCT, DCTD, DCTN6, DCUN1D4, DDC, DDX10, DDX18, DDX53, DDX60L, DENND2B, DENND4A, DEPDC5, DEPTOR, DERL1, DEUP1, DGKB, DGKD, DHCR24, DHRS12, DHRS2, DHRS9, DHX32, DHX36, DHX40, DICER1, DIP2B, DIPK1A, DIRAS2, DISC1, DISP1, DISP3, DIXDC1, DKK3, DLG2, DLG5, DMAC1, DMAC2L, DMRTA1, DMRTA2, DMTF1, DNAH5, DNAH9, DNAJB11, DNAJB12, DNAJB6, DNAJB9, DNAJC1, DNAJC12, DNAJC15, DNAJC7, DNMT3A, DNPEP, DOCK1, DOCK4, DOK4, DOT1L, DPF1, DPF3, DPH5, DPP4, DPP6, DPP9, DPT, DPY19L3, DPYSL2, DRAM1, DRC3, DRD2, DRD3, DROSHA, DSCAM, DSP, DST, DSTN, DTL, DTNA, DTNB, DTNBP1, DUSP10, DUSP16, DUSP26, DUSP29, DUSP4, DYNC2I2, ECI2, ECT2, EDEM3, EDN2, EDN3, EEA1, EEF1A2, EEIG1, EFCAB5, EFCAB6, EFNA5, EFR3A, EGR3, EGR4, EHBP1, EHF, EHMT1, EIF2AK3, EIF2B3, EIF4G3, EIF5, EIPR1, ELAPOR1, ELAVL4, ELF1, ELK4, ELMO1, ELOVL6, ELP4, EMC3, EMC8, EML4, EML6, EMX1, ENGASE, ENO1, ENOX1, ENPP2, ENSA, EPAS1, EPB41L1, EPB41L3, EPB41L4B, EPHA2, EPHA6, EPHA8, EPHB4, EPHX2, EPM2AIP1, EPS15, ERAP1, ERC1, ERCC6L, ERGIC1, ERICH1, ERICH5, ERLIN1, ERLN, ERMN, ERN1, ERO1B, ERRFI1, ESD, ESR1, ETAA1, ETS1, ETS2, ETV1, ETV6, EVA1A, EVI2A, EVI5L, EXOC2, EXOC4, EXOSC7, EXT2, EXTL3, EYA3, EZR, F2RL1, FABP5, FAM107A, FAM107B, FAM124B, FAM135A, FAM135B, FAM13C, FAM149A, FAM163A, FAM180A, FAM184A, FAM209B, FAM20B, FAM222A, FAM222B, FAM76B, FAN1, FANCE, FANCF, FANK1, FARS2, FARSB, FAT1, FBLIM1, FBXO15, FBXO17, FBXO31, FBXO7, FBXW11, FBXW8, FEM1B, FEZ1, FEZF2, FFAR2, FGD4, FGF12, FGF14, FGF20, FGF9, FGFR2, FGGY, FGL1, FHAD1, FHDC1, FHIP2A, FHIT, FIG4, FILIP1L, FMN1, FMO2, FN3KRP, FNDC3A, FNDC3B, FNDC9, FNIP2, FOXC1, FOXD2, FOXJ3, FOXK1, FOXN2, FOXN3, FOXO1, FOXO3, FOXP1, FOXP2, FRMD3, FRS2, FRY, FTCD, FTO, FURIN, FUT8, FXYD2, FYB2, FYN, FZD1, FZD9, G3BP2, G6PC2, GABRB3, GABRP, GAD2, GADL1, GAK, GALC, GALNT14, GALNT18, GALNT2, GALNT7, GAP43, GARIN6, GAS2, GAST, GATA3, GATAD2A, GATB, GBA3, GBE1, GCA, GCM1, GCNT1, GCNT4, GDA, GDAP2, GHITM, GHSR, GINS3, GINS4, GJA1, GJA10, GJD2, GLCE, GLG1, GLI2, GLI3, GLIS3, GLMN, GLP1R, GLRA1, GLRA3, GLRX3, GLS, GLT1D1, GLT8D2, GLUL, GLYATL1, GMPR, GNA12, GNA14, GNAI1, GNAL, GNAS, GNG12, GNG4, GNG5, GOLPH3, GOSR1, GPD1L, GPD2, GPHB5, GPI, GPM6A, GPR119, GPR12, GPR156, GPR180, GPR183, GPR37, GPR45, GPR61, GPR68, GPR84, GPRIN3, GPX2, GRAMD1B, GRAMD1C, GRAMD2B, GRB10, GREM1, GRHL1, GRHL2, GRHPR, GRIA2, GRIA3, GRIA4, GRIK2, GRIK3, GRIN2A, GRIP1, GRK3, GRK6, GRM1, GRM7, GRM8, GSE1, GSN, GSX1, GTF2A1, GTF2IRD1, GTF3C4, GTPBP4, GUCA2A, GUCY1A1, GXYLT1, HAAO, HACD4, HACE1, HADH, HAO1, HAPSTR1, HAS3, HCN4, HDAC9, HDGFL1, HDGFL3, HEATR5A, HECTD4, HECW2, HEPACAM2, HEPHL1, HERC1, HERC3, HERC6, HERPUD2, HES1, HGD, HGF, HHAT, HHEX, HHIPL2, HIF1A, HIPK2, HIVEP2, HIVEP3, HJV, HMGA2, HMGB2, HMGCLL1, HNMT, HNRNPL, HNRNPLL, HNRNPM, HOMER1, HOMER2, HOMEZ, HOOK3, HOPX, HPCAL4, HPS1, HS1BP3, HS3ST2, HS6ST1, HS6ST3, HSD17B10, HSD17B3, HSPA13, HSPA1A, HSPA1L, HSPA4, HSPB1, HSPB3, HSPBP1, IAPP, ICA1, ICE1, ICOS, ID2, ID4, IER3, IFIT2, IFIT5, IGF2BP3, IGFBP3, IGFBP5, IGFBP7, IGSF21, IGSF22, IGSF23, IGSF6, IL15, IL17RE, IL18, IL1R1, IL20RB, IL36R, IL6R, IL6ST, IL7R, ILDR2, ILRUN, IMMP1L, IMMP2L, ING2, INO80D, INPP4B, INSC, INSM1, INSYN1, IPMK, IPO13, IPO5, IQCK, IQSEC1, IRAK2, IRF2, IRF2BPL, IRS2, ISM1, ISX, ITCH, ITGA4, ITGAV, ITGB1, ITIH5, ITM2B, ITPR2, ITPR3, ITSN2, IZUMO2, JADE1, JADE2, JAK1, JAKMIP3, JARID2, JMJD1C, JPH1, JUN, KAT2B, KAT6A, KAT6B, KATNAL1, KATNIP, KCMF1, KCNA3, KCNA6, KCNAB1, KCNAB2, KCNB2, KCND3, KCNE4, KCNG3, KCNH1, KCNH2, KCNH5, KCNH6, KCNIP1, KCNJ11, KCNJ16, KCNJ2, KCNJ6, KCNJ8, KCNK1, KCNK10, KCNK16, KCNK3, KCNMA1, KCNMB2, KCNS3, KCNU1, KCTD1, KCTD12, KCTD8, KDM4B, KDM4C, KHDRBS2, KHSRP, KIAA0319, KIAA1217, KIAA1328, KIAA1549, KIAA1549L, KIAA1614, KIAA1958, KICS2, KIDINS220, KIF13A, KIF26B, KIF2A, KIF4B, KIF5C, KLF6, KLF7, KLF9, KLHDC4, KLHDC7A, KLHL24, KLHL29, KLHL33, KLHL35, KLHL38, KLHL41, KLHL42, KLHL5, KLHL8, KPNA6, KRT7, KRTAP19-8, KRTAP21-3, KRTAP4-5, KSR2, LACTB2, LAMP5, LAMTOR3, LAPTM4B, LARGE2, LARP1, LBH, LBR, LCA5, LCN1, LCORL, LDLRAD1, LDLRAP1, LEMD1, LETM2, LGI1, LGI2, LHFPL5, LHFPL7, LIMCH1, LIMS1, LINGO2, LIPG, LIPH, LMNB1, LMO1, LMO2, LMOD2, LNPEP, LNPK, LONP2, LPGAT1, LPIN1, LPIN3, LPP, LRATD2, LRCH1, LRCH3, LRFN2, LRGUK, LRIG3, LRMDA, LRP1B, LRRC1, LRRC10B, LRRC36, LRRC4, LRRC42, LRRC4C, LRRC52, LRRC66, LRRC74A, LRRC8B, LRRFIP1, LRRFIP2, LRRN4, LRRTM1, LRRTM2, LRRTM3, LRRTM4, LRTM1, LSAMP, LURAP1L, LY6G6D, LYN, LYPD1, LYRM1, MAB21L2, MACC1, MACF1, MACO1, MAD1L1, MAD2L1, MAF, MAFA, MAFB, MAJIN, MAMDC2, MAML3, MANBA, MANF, MAP10, MAP1B, MAP1LC3A, MAP2, MAP3K14, MAP3K4, MAP3K7, MAP4K4, MAP4K5, MAP6, MAP6D1, MAP7, MAP7D3, MAP9, MAPK10, MAPK4, MAPK8, MAPKAPK2, MAPKAPK3, MAPRE1, MAPRE2, MARCKS, MARF1, MARK1, MAT2B, MB, MBLAC1, MBNL2, MBNL3, MBP, MCC, MCF2L2, MCHR1, MCMBP, MCPH1, MCTP2, MCUR1, MDFIC, MDH2, MEAK7, MED18, MED27, MEF2A, MEF2C, MEGF9, MEIS1, MEIS2, MEIS3, MEP1B, MEPE, METAP2, METTL4, MEX3B, MFHAS1, MFSD8, MGAT1, MGAT4A, MGST2, MIA2, MICAL1, MICAL2, MICALL2, MIOS, MIS18BP1, MITF, MKKS, MKLN1, MLIP, MLLT1, MLXIP, MLXIPL, MLYCD, MMD, MMP16, MMP17, MMP20, MNX1, MOB1B, MPP7, MRAP2, MRM1, MRO, MROH2B, MROH8, MRPL3, MRPL36, MRPL37, MRPS10, MRPS23, MRTFA, MS4A8, MSI2, MSL2, MTCL1, MTDH, MTERF2, MTERF3, MTFR2, MTHFS, MTIF3, MTMR10, MTMR3, MTNR1B, MTR, MTRR, MTSS1, MTURN, MTUS1, MTUS2, MUC13, MVK, MXRA7, MYCBP, MYCBP2, MYH10, MYL10, MYO18A, MYO18B, MYO1B, MYO1D, MYO1G, MYO3A, MYO3B, MYO5C, MYOF, MYPN, MYT1, MYT1L, NAA20, NAA25, NALCN, NANOS1, NAP1L5, NARS2, NAT10, NAV2, NAV3, NBAS, NBEA, NBEAL1, NCALD, NCK2, NCKAP5, NCOA2, NCOA3, NCOA4, NCOA7, NCOR2, NDC1, NDFIP1, NDST3, NDUFAF5, NDUFB9, NDUFV2, NEBL, NECAB2, NECTIN1, NEDD4L, NEDD9, NEFM, NEGR1, NEK2, NEK7, NELFCD, NEMF, NENF, NEO1, NEURL1, NEXN, NFAM1, NFASC, NFATC2, NFIL3, NFIX, NFKBIZ, NHLH2, NHLRC3, NIBAN1, NIN, NKX2-2, NKX6-1, NKX6-2, NKX6-3, NLGN1, NMB, NMBR, NMUR2, NOBOX, NOCT, NOL10, NOL4, NOX3, NPAS1, NPAS2, NPAS3, NPC1, NPTN, NPTX2, NPVF, NPY, NR0B1, NR0B2, NR3C1, NR3C2, NR4A3, NRBF2, NRCAM, NRDC, NRG2, NRG3, NRIP1, NRN1, NRP1, NRP2, NRXN1, NSG1, NSMAF, NSMCE2, NSMCE3, NSUN7, NT5C1B, NT5C3A, NT5DC3, NTAQ1, NTM, NTNG2, NUAK1, NUB1, NUBPL, NUDT12, NUDT16L1, NUDT3, NUDT7, NUF2, NUFIP1, NUFIP2, NUMBL, NUP210, NUP35, NUP93, NUPR1, NXPH3, NXT1, NYAP2, OAZ2, OFD1, OGT, OLIG3, OMA1, OMD, OPA3, OPCML, OPHN1, OPRD1, OPTC, OR13A1, OR51E2, ORMDL2, OSBPL8, OTOGL, OTULINL, OXCT1, OXGR1, P2RX2, P2RY1, PABIR1, PACRG, PACSIN3, PAK3, PALM2AKAP2, PALMD, PAM, PANX1, PAPPA2, PAPSS2, PAQR8, PARD3, PARD3B, PARD6B, PARM1, PARP12, PARP14, PARP8, PARVA, PARVG, PATJ, PATZ1, PAX1, PAX6, PBOV1, PBX3, PCDH10, PCDH20, PCDH7, PCK1, PCLO, PCP4, PCSK1, PCSK2, PDE1A, PDE1B, PDE2A, PDE3A, PDE4B, PDE4D, PDE4DIP, PDE5A, PDE6C, PDE7B, PDE8A, PDE8B, PDE9A, PDGFB, PDGFRL, PDHA2, PDHX, PDK4, PDP1, PDS5B, PDX1, PDXK, PDZD2, PDZD8, PDZD9, PDZK1, PDZRN3, PELI1, PELI2, PELO, PEPD, PERP, PEX14, PFKFB2, PGBD5, PGPEP1L, PGR, PGRMC2, PHACTR2, PHACTR4, PHAF1, PHB1, PHF2, PHF20, PHF3, PHLDA1, PHLDB2, PHLPP1, PHTF2, PHYHIPL, PIAS1, PIAS4, PICALM, PID1, PIGK, PIGV, PIK3C2A, PIK3C2G, PIK3C3, PIK3CB, PIK3R1, PIK3R3, PIM1, PIPOX, PITPNM2, PITRM1, PJA2, PKD2, PKIB, PKLR, PKP2, PLA2G4A, PLA2G4C, PLCB1, PLCB4, PLCG1, PLCH1, PLCL2, PLCXD2, PLCXD3, PLEKHA1, PLEKHA6, PLEKHA7, PLEKHB1, PLEKHF2, PLEKHG3, PLEKHG6, PLEKHH2, PLEKHM2, PLEKHM3, PLK2, PLLP, PLOD2, PLPP4, PLPP6, PLPPR1, PLSCR2, PLXDC1, PLXNA1, PLXNA2, PLXNC1, PMFBP1, PNMA2, PNOC, PNRC2, POC1B, POGLUT3, POLR2B, POLR3A, POU3F3, PPIB, PPIL1, PPM1A, PPM1H, PPP1CB, PPP1R12B, PPP1R13B, PPP1R14C, PPP1R15B, PPP1R17, PPP1R1A, PPP1R2, PPP1R21, PPP1R37, PPP1R3A, PPP2CA, PPP2R1B, PPP2R2A, PPP2R2C, PPP2R5A, PPP3CA, PPP4R1, PPP4R3A, PPP4R3B, PPP4R4, PPP5C, PPP6R3, PRDM14, PRDM5, PRDM9, PRELID3B, PRG4, PRICKLE1, PRKAA2, PRKACB, PRKAG2, PRKAR1B, PRKAR2B, PRKCA, PRKCE, PRKD1, PRKDC, PRLH, PRLR, PRMT2IP, PROSER2, PRPH, PRRC2B, PRSS23, PRTFDC1, PSAT1, PSD3, PSEN2, PSMA1, PSMA6, PSMD11, PSMD6, PSME4, PTCHD4, PTEN, PTGER4, PTGFRN, PTGIS, PTK2, PTPN11, PTPN3, PTPRD, PTPRF, PTPRJ, PTPRK, PTPRM, PTPRN2, PTPRO, PTPRR, PTPRU, PUM3, PURG, PWWP2A, PXDN, PXK, PYY, QKI, QPCT, QTMAN, R3HDM4, RAB11A, RAB11FIP4, RAB12, RAB1A, RAB20, RAB28, RAB2A, RAB31, RAB32, RAB35, RAB3B, RAB3C, RAB3GAP1, RAB3IP, RAD17, RAD23B, RAD51AP2, RAD51B, RALGAPA2, RANBP3, RAP1B, RAP1GAP, RAP1GAP2, RAPGEF1, RAPGEF6, RAPH1, RASD1, RASEF, RASGEF1B, RASGRF1, RASGRF2, RASGRP1, RASL10B, RASL11A, RASSF5, RASSF6, RASSF8, RBBP8, RBFOX1, RBFOX2, RBFOX3, RBM19, RBM24, RBM43, RBM45, RBM47, RBP1, RBP4, RC3H1, RCAN2, RCBTB2, RCOR1, RCVRN, RECK, REDIC1, REEP1, REEP3, RELT, RERE, RETREG1, REV1, RFC2, RFC3, RFESD, RFLNB, RFX2, RFX3, RFX6, RGPD3, RGS1, RGS13, RGS17, RGS4, RGS7BP, RGS8, RGS9, RHOBTB1, RHOBTB3, RHOH, RIC1, RIC3, RIMBP2, RIMKLB, RIN2, RIPK2, RMDN2, RND2, RNF135, RNF150, RNF152, RNF180, RNF2, RNF216, RNF32, RNF34, RNF38, RNF6, RNLS, ROBO1, ROBO2, ROCK1, ROR1, RORA, RORB, RPA3, RPAIN, RPL37A, RPL38, RPL9, RPLP1, RPRD1B, RPS23, RPS6KA3, RPS6KC1, RPUSD4, RREB1, RS1, RSL24D1, RSU1, RTN1, RTN4, RTN4IP1, RTP3, RTTN, RUNX1T1, RUVBL1, RWDD4, RXRA, RXRG, RYBP, RYR2, S100Z, S1PR2, SAFB, SAMD3, SAMD4A, SAMD5, SASH1, SATB1, SATB2, SAXO6, SAYSD1, SBF2, SC5D, SCAF8, SCAMP1, SCAMP5, SCARB2, SCD, SCD5, SCFD1, SCG2, SCG5, SCGN, SCMH1, SCML4, SCN3A, SCNN1A, SCOC, SCP2, SCRN1, SCRT2, SCTR, SDC2, SDK1, SEC11C, SEC16B, SEC22C, SEC23A, SEC61A1, SELENON, SEMA3D, SEMA4B, SEMA4D, SEMA5A, SEMA6A, SEMA6D, SERBP1, SERGEF, SERPIND1, SERPINE2, SERTAD4, SESN1, SESN3, SESTD1, SETBP1, SETD5, SETMAR, SEZ6, SEZ6L, SFMBT1, SFSWAP, SGCD, SGCE, SGK3, SGMS1, SGO1, SGPP2, SGSM2, SGSM3, SH2B3, SH2D3C, SH2D4B, SH3BGR, SH3BGRL2, SH3GLB1, SH3PXD2A, SH3RF1, SHE, SHH, SHISA3, SHISA6, SHISAL2B, SHQ1, SHROOM1, SHROOM3, SHTN1, SIK2, SIK3, SIL1, SIM1, SIPA1L1, SIPA1L2, SIPA1L3, SIRAL2, SKIC3, SKOR1, SLAIN2, SLAMF8, SLC14A2, SLC17A6, SLC1A7, SLC20A2, SLC23A2, SLC24A2, SLC25A1, SLC25A19, SLC25A34, SLC25A47, SLC25A51, SLC29A1, SLC2A13, SLC2A2, SLC30A5, SLC30A8, SLC35B1, SLC35F3, SLC35F4, SLC35F6, SLC35G1, SLC35G2, SLC35H1, SLC36A4, SLC37A3, SLC38A11, SLC38A8, SLC39A11, SLC39A14, SLC3A1, SLC40A1, SLC45A1, SLC4A10, SLC4A7, SLC4A8, SLC5A1, SLC5A4, SLC66A1, SLC6A17, SLC6A20, SLC6A4, SLC6A6, SLC6A9, SLC7A11, SLC7A2, SLC7A8, SLC8A1, SLC9A8, SLC9A9, SLCO1A2, SLCO5A1, SLCO6A1, SLIT1, SLK, SLX4IP, SMAD5, SMAD7, SMAD9, SMARCA1, SMARCA2, SMARCAD1, SMG7, SMIM19, SMIM20, SMIM7, SMPD3, SMPDL3A, SMURF1, SMYD3, SNAI1, SNCAIP, SND1, SNTB1, SNTG1, SNX25, SNX29, SNX30, SNX4, SNX9, SOBP, SOCS1, SOCS6, SORBS1, SORBS2, SORCS1, SORL1, SORT1, SOX2, SOX5, SOX6, SOX9, SP100, SPAG9, SPARCL1, SPATA19, SPATA31D1, SPATS1, SPC25, SPDEF, SPEN, SPIDR, SPIRE1, SPNS2, SPOCK1, SPOPL, SPP2, SPPL2A, SPRY2, SPSB1, SPTB, SPTBN1, SPTBN4, SPTLC2, SPTLC3, SPTSSB, SRGAP1, SRM, SRP9, SSBP2, SSH1, SSPN, SST, SSTR1, SSX2IP, ST14, ST18, ST3GAL1, ST3GAL4, ST6GALNAC3, ST6GALNAC5, ST8SIA3, ST8SIA4, ST8SIA5, STAG1, STAMBPL1, STARD13, STAT1, STAT5B, STAU1, STIM2, STK17A, STK33, STMN2, STN1, STOX2, STPG2, STT3B, STX16, STX1A, STXBP1, STXBP5, STXBP6, SUCLG1, SUCO, SUN1, SUPT20HL2, SURF4, SUSD1, SUSD6, SV2B, SV2C, SYNDIG1L, SYNE1, SYNE2, SYNGR4, SYNJ2, SYNM, SYNPO2, SYS1, SYT13, SYT14, SYT16, SYT17, SYT4, SYTL2, TACC1, TAF1B, TANC2, TAT, TATDN3, TBC1D1, TBC1D10B, TBC1D22A, TBC1D30, TBC1D4, TBC1D5, TBC1D8, TBC1D9, TBC1D9B, TBCA, TBCC, TBL1XR1, TBPL1, TBX19, TCAIM, TCEA3, TCERG1L, TCF12, TCF20, TCF4, TCF7L2, TCIM, TCP11, TCP11L2, TEAD1, TECTA, TEDC1, TEF, TENT5A, TENT5C, TERF1, TESC, TET2, TEX2, TEX26, TFCP2L1, TFDP1, TFEC, TGFBR3, THADA, THAP2, THNSL1, THRAP3, THSD4, THUMPD3, TIAM1, TINAG, TLE1, TLE3, TLE4, TLE5, TLE6, TLL2, TM2D1, TMC1, TMCC3, TMCO2, TMCO4, TMCO5A, TMEM108, TMEM117, TMEM123, TMEM131, TMEM132B, TMEM132D, TMEM150C, TMEM154, TMEM156, TMEM160, TMEM163, TMEM17, TMEM174, TMEM181, TMEM196, TMEM200A, TMEM209, TMEM217, TMEM229B, TMEM247, TMEM260, TMEM38B, TMEM51, TMEM64, TMEM65, TMEM72, TMIGD1, TMOD1, TMOD2, TMPRSS13, TMPRSS15, TMTC2, TNFAIP3, TNFAIP8, TNFRSF11A, TNFRSF11B, TNFRSF19, TNFRSF21, TNIK, TNKS, TNP1, TNR, TNRC6A, TNRC6B, TNS1, TNS3, TOGARAM1, TOM1L1, TOM1L2, TOX, TOX3, TP53BP2, TP73, TPCN1, TPD52, TPH1, TPH2, TPK1, TPM1, TPPP3, TPRA1, TPRG1, TRAF3, TRAF3IP2, TRAFD1, TRAK1, TRAPPC9, TRARG1, TREM1, TRH, TRIB1, TRIM32, TRIM37, TRIM44, TRIM45, TRIM63, TRIM69, TRIM8, TRIO, TRIQK, TRMT11, TRMU, TRPM3, TRPS1, TRUB1, TSHZ2, TSHZ3, TSN, TSPAN12, TSPAN2, TSPAN3, TSPAN8, TSPYL5, TTC17, TTC24, TTC39B, TTC39C, TTC7B, TTC8, TTLL12, TUBA1A, TUBAL3, TUBE1, TULP4, TXK, TXNRD3, TYRP1, TYW3, UBA5, UBALD1, UBAP1, UBE2E2, UBE2E3, UBE2QL1, UBE2T, UBE3C, UBE3D, UBE4B, UBIAD1, UBL3, UBR3, UBXN10, UCN3, UGDH, UGGT2, ULK4, UMPS, UNC13B, UNC5D, UNG, UQCC2, UQCC5, USF3, USH2A, USP1, USP10, USP13, USP25, USP3, USP30, USP43, USP44, USP6NL, USP9X, USPL1, UTP18, UTP23, UTP25, UTRN, VAMP3, VAPA, VAT1L, VAV2, VAV3, VDAC2, VEGFA, VIRMA, VLDLR, VMA21, VOPP1, VPS33A, VPS35L, VPS37A, VPS72, VRK2, VWDE, WARS1, WASF2, WASF3, WDFY2, WDR25, WDR75, WHAMM, WLS, WSCD2, WWC1, WWOX, WWP2, XBP1, XIAP, XKR8, XPO1, XPO5, XPO7, XPR1, XRCC1, XRCC2, XYLT1, YWHAH, YWHAQ, ZBTB14, ZBTB17, ZBTB2, ZBTB20, ZBTB38, ZBTB40, ZBTB44, ZC3H10, ZC3H12C, ZC3H14, ZC3H15, ZC3H6, ZC3H7A, ZDHHC14, ZDHHC19, ZDHHC2, ZEB1, ZFAND3, ZFHX2, ZFHX3, ZFP36L1, ZFP36L2, ZFYVE28, ZHX2, ZMAT3, ZMAT4, ZMIZ1, ZMYND11, ZNF157, ZNF25, ZNF365, ZNF385D, ZNF395, ZNF407, ZNF462, ZNF507, ZNF568, ZNF579, ZNF608, ZNF609, ZNF621, ZNF648, ZNF697, ZNF703, ZNF775, ZNF831, ZNF85, ZNRF2, ZNRF3, ZP4, ZPLD1, ZSCAN20, ZSWIM6, ZZEF1, ZZZ3

Column: mmc7.xlsx-Table_S6_Dec8_xls-Unnamed_4
Caption: gene in the panel of human islet samples and are thus candidate cis-regulatory lncRNAs (**Table S6**)  Table S6. Human Islet LncRNAs that Are Highly Co-expressed with a Neighboring Coding Gene with a p Value of Correlation > 1E−7, Related to Figure S1
Genes (205): ABCC9, ACACB, ACLY, ADCYAP1, AKAP3, AKAP8, ALPG, APCDD1L, APOF, ARL6, ARRDC3, ARX, ASCL2, ASXL3, ATF4, ATP11A, BACE1, BCAT2, BCDIN3D, C19orf38, C1QTNF9B, CAMK2G, CAMK2N1, CAVIN3, CHP1, CNGA3, CNN3, COASY, COL16A1, CPLX1, CRYBA2, CTDSP1, DACH1, DGKH, DIAPH1, DPP6, ENTPD1, FBXW8, FEV, FFAR1, FIZ1, G3BP2, GABBR1, GAD2, GALR1, GHSR, GLB1L3, GLO1, GLRA1, GPC6, GPR148, GRIA2, GRM4, GRPEL2, H1-10, HIF1A, HOXB2, HTR1F, IFNAR2, IL17D, INHBE, IRF2BPL, IRX1, IRX2, ISL1, ITGB1, JAKMIP3, KCNC1, KCNC3, KCNH7, KCNJ3, KCNK16, KCNK3, KDM5D, KL, KLHL1, KLHL42, LAD1, LAPTM5, LDOC1, LENG8, LGI3, LIMD1, LOXL4, LPGAT1, LRP2BP, LRRC37A, LRRC37A3, LRRC8A, MACC1, MAF, MAGI1, MAP10, MAP6, MAPK12, MCM2, MEIS2, MOB1A, MOB1B, MYEF2, MYO10, NANOS1, NBEA, NCEH1, NDRG4, NEUROD1, NKX6-1, NRP1, NTPCR, OLIG3, OXGR1, P2RX5, PACS1, PAPSS2, PCNT, PDCD6IP, PDE8B, PDX1, PDZRN3, PFKP, PHYHIPL, PKDREJ, PLAUR, PLCH2, PLCXD3, PLEKHH3, PMEPA1, PON3, POPDC1, PPM1K, PRKCQ, PRLR, PRPH, PTPRT, RALA, RASGRF2, RCAN3, RFPL1, RFX6, RGS17, RGS7, RNF157, RORB, RPH3AL, RRAGA, SESN1, SETBP1, SETD1B, SIX3, SLC16A9, SLC17A6, SLC18A2, SLC2A1, SLC35D3, SLC4A10, SORL1, SOX4, SPEG, SPIRE2, SRCIN1, SRD5A3, SSTR1, SSTR3, ST3GAL1, ST6GALNAC2, ST8SIA5, STMN3, SWAP70, SYNJ1, SYNPO, TEX2, TGFBR3, THBD, THUMPD1, TMEM139, TMEM178B, TMEM179, TMEM232, TNFAIP2, TNRC6A, TOX, TRIM47, TSEN54, TSHZ3, TSPAN5, TUT7, UNC5B, UNC5C, USP27X, USP3, USP9Y, VEGFA, VSIG8, WDR74, WFS1, WNT5A, ZBTB26, ZC3H12A, ZFP3, ZFY, ZHX2, ZNF141, ZNF225, ZNF273, ZNF621
